Paper: PMC11944075
Source: Rummagene, which extracts columns of genes from supplementary tables. Genes are given as human symbols even where the study used another organism, and not in the table's order.

Column: marinedrugs-23-00127.nxml-Table_4-Unnamed_0
Genes (5): F7, F5, F2, F3, ATP5PF
